Source: Rummagene, which extracts columns of genes from supplementary tables. Genes are given as human symbols even where the study used another organism, and not in the table's order.

Genes (1323): AAK1, AASDHPPT, ABCA13, ABCA5, ABCC5, ABHD17C, ABR, ACKR3, ACTB, ACTR1A, ADAM17, ADAMTS17, ADCY1, ADD2, ADGRL3, ADIRF, ADM, ADNP, ADORA2B, ADRA2C, ADRB2, ADTRP, AGMAT, AGR2, AKAP5, AKAP6, AKR1C1, AKR1C2, ALDH1A3, ALG10, ALG12, ALKBH5, ALMS1, ALOX15, AMIGO1, AMZ1, ANAPC16, ANKH, ANKRD10, ANKRD22, ANKRD23, ANKRD26, ANKRD36C, ANKRD39, ANKS1A, ANOS1, ANP32B, ANTXR1, ANXA1, ANXA3, ANXA5, ANXA9, AOPEP, AP5Z1, APH1A, APLF, APOBEC3C, APOBEC3F, AR, AREG, ARF4, ARFGEF2, ARFGEF3, ARGLU1, ARHGAP31, ARHGDIG, ARL14, ARL16, ARL6IP5, ARMCX1, ARMCX3, ARRDC4, ARSJ, ARX, ASCL2, ASF1B, ASPA, ASPH, ASPNAT, ATP13A4, ATP1B1, ATP2A2, ATP5F1E, ATP6V1A, ATP6V1C1, ATP6V1G1, ATRN, ATRNL1, ATXN1L, ATXN7L3B, AZGP1, B3GNT5, B4GALNT3, B4GALT5, BACE2, BAIAP2L1, BAMBI, BASP1, BATF, BAZ2B, BCAM, BCAS2, BCAS3, BCL2, BHLHE40, BHLHE41, BLACAT1, BLID, BLOC1S3, BMP7, BMP8A, BRCA2, BRD10, BRI3BP, BRIP1, BRWD1, BST2, BTBD8, BTG1, BUB3, C12orf75, C13orf46, C14orf132, C19orf81, C1QL1, C1R, C1orf74, C2CD2, C2orf66, C3, C3orf70, C5orf15, C6orf141, C6orf62, CA13, CA4, CABLES2, CACNG4, CALB2, CALCR, CALM1, CALML5, CALR, CAMK2N1, CAMK2N2, CAPN13, CAPN6, CARD10, CASTOR2, CAT, CAV1, CAVIN1, CAVIN2, CAVIN3, CBX1, CCDC181, CCDC194, CCDC6, CCDC69, CCDC86, CCDC89, CCDC9B, CCN1, CCN2, CCNB1, CCND1, CCND2, CCNK, CCSER1, CCZ1B, CD70, CDC20, CDC34, CDC37L1, CDC42EP3, CDC50B, CDCA5, CDH24, CDKN1B, CDSN, CDT1, CEBPD, CEL, CELSR2, CELSR3, CENPB, CEP152, CEP95, CETN2, CFB, CFL1, CHD5, CHERP, CHI3L1, CHIC2, CHML, CHP1, CHRM3, CHST14, CHST15, CHST2, CHST3, CHST9, CHSY3, CILP2, CIMAP1B, CIPC, CITED2, CITED4, CKAP2, CLCA2, CLDN16, CLDN3, CLIP4, CLMP, CLPTM1L, CLSTN2, CLSTN3, CMTM6, CMTM7, CNIH1, CNN3, CNTLN, CNTN3, CNTNAP3, CNTNAP3B, COIL, COL17A1, COL3A1, COL4A1, COL4A2, COL9A3, COMMD1, COMMD4, COQ9, COTL1, COX6C, CPE, CPNE8, CPOX, CRABP1, CREB3L1, CREG1, CROT, CRTAP, CRYGS, CST6, CSTA, CSTB, CTBS, CTSC, CTSD, CTSO, CTSZ, CTXN1, CX3CL1, CXADR, CXCL16, CXCL2, CXCL3, CXCL8, CYB5B, CYBA, CYGB, CYP1B1, CYSTM1, DBT, DCAF13, DCAF15, DCUN1D2, DDIT4, DDRGK1, DDX18, DDX23, DENND1B, DEPDC1, DEPP1, DESI1, DGKA, DHRS3, DHTKD1, DKK1, DLX3, DLX6, DMD, DNAJB11, DNAJC14, DNAJC15, DNAJC9, DOCK2, DRC10, DRD1, DSCAM, DSE, DSG2, DSG3, DSP, DST, DTD1, DTX3L, DUSP4, DUSP6, DUSP7, DYNLL2, DYNLT3, DYRK3, E2F1, EBP, ECHS1, EEF1A2, EEF2, EEIG1, EEIG2, EFNA5, EFNB1, EGFR, EGR1, EHD2, EHF, EHMT1, EIF1, EIF2AK3, EIF2B2, EIF2S3, EIF3F, EIF4A2, EIF4EBP1, EIF4EBP2, ELAPOR1, ELL2, ELOVL4, EMC3, EMC7, EMCN, EMD, EMP1, EN2, ENDOD1, ENPEP, ENPP1, ENPP4, EPAS1, EPGN, EPHA2, EPHB3, EPHX4, EPS15L1, ERBB3, ERCC6L, ERCC6L2, EREG, ERG28, ERI2, ERICH1, ERO1B, ESR1, ESRP2, ETNK1, ETV5, EVA1A, EYA1, F11R, F8A1, FAAH2, FADD, FADS1, FAM162A, FAM174B, FAM229B, FAM234B, FAM50A, FAM89A, FANCA, FANCG, FBLN1, FBN1, FBP1, FBRSL1, FBXL18, FBXO2, FBXO27, FCGR2C, FEM1A, FEN1, FERMT1, FGD1, FGF18, FGF2, FGFBP1, FJX1, FKBP4, FLVCR2, FNDC10, FOXA1, FOXC1, FOXF2, FOXI3, FOXJ1, FOXO6, FOXQ1, FRMD6, FSCN1, FSCN2, FSTL1, FSTL3, FTL, FTSJ3, FXYD3, FZD4, FZD7, FZD8, GABARAPL1, GABRE, GAL, GALK1, GALM, GAN, GANC, GAPDH, GAS1, GAS6, GATA3, GBE1, GBP1, GCA, GCNT2, GDF11, GDF15, GDI1, GDPD3, GEMIN4, GFOD2, GID8, GINS2, GJA1, GK5, GLCCI1, GLO1, GLRB, GLRX5, GLS, GLUD2, GNA14, GNA15, GNAI1, GNAI3, GNB2, GOLGA8A, GPAA1, GPC2, GPC4, GPR137C, GPR143, GPR27, GPR37, GPR37L1, GPR87, GPRIN1, GPX3, GREB1, GRHL2, GSC, GSKIP, GSPT2, GSTM4, GSTP1, GTF3C6, GTPBP4, H1-1, H1-10, H1-3, H1-5, H2AC11, H2AC12, H2AC13, H2AC16, H2AC17, H2AC20, H2AC4, H2AP, H2AX, H2AZ1, H2BC12, H2BC13, H2BC14, H2BC17, H2BC21, H2BC5, H2BC9, H3-3B, H3C10, H3C11, H3C12, H3C13, H3C2, H3C3, H3C6, H3C7, H4C16, H4C6, HBEGF, HCAR1, HCN2, HDGFL3, HEATR5A, HEATR6, HEXIM1, HFE, HGH1, HHEX, HIGD2A, HIPK1, HLA-A, HLA-B, HLA-C, HLA-DRB1, HMGA2, HMGCLL1, HMGN2, HNRNPUL2, HOOK3, HOXA5, HOXA7, HOXB7, HPDL, HRCT1, HS2ST1, HS6ST3, HSBP1, HSBP1L1, HSP90B1, HSPA2, HSPA4, HSPA5, HSPB1, HSPE1, HTRA1, HTT, ICAM1, IER3IP1, IER5L, IFI16, IFI30, IFI44L, IFIH1, IFIT2, IFITM1, IFNE, IGF2BP2, IGF2R, IGFBP4, IGFBP5, IGFBPL1, IL12A, IL13RA2, IL1A, INHA, INHBB, INPP4B, IPO7, IPO9, IQGAP1, IRAK1BP1, IRAK2, IRF1, IRF2, IRF6, IRS1, IRS2, ISOC1, ITGA1, ITGA6, ITGB1, ITGB3, ITGB4, ITIH6, ITM2B, JAG1, JKAMP, JMJD7, JPT2, JUN, KANSL2, KATNBL1, KCNF1, KCNJ2, KCNK15, KCNK6, KCNQ5, KCTD1, KCTD12, KDELR2, KIAA0825, KIF11, KIF1B, KIF26A, KIF4A, KLB, KLF8, KLF9, KLHDC7A, KPNA2, KRT14, KRT16, KRT17, KRT19, KRT4, KRT5, KRT81, KRT83, KYNU, LAGE3, LAMB3, LAMC1, LAMC2, LANCL3, LAPTM4A, LAPTM4B, LCE1E, LCN2, LDOC1, LGALS1, LGALS3BP, LGALSL, LGR4, LHX2, LIF, LIMD1, LINGO2, LLGL2, LLPH, LMAN1, LMO4, LOC102723564, LOC105369669, LONRF2, LOX, LOXL2, LPCAT2, LRATD1, LRP1B, LRRC10B, LRRC26, LRRC28, LRRC61, LSM3, LTB4R, LURAP1, LY6K, LY75, LYPD3, LYST, LZTS1, MACC1, MACF1, MAF, MAFA, MAFB, MAGEE1, MAGEH1, MAMDC2, MAML1, MAML2, MANEA, MANF, MAP10, MAP2, MAP3K1, MAPKBP1, MARVELD1, MAST4, MATN3, MB21D2, MC5R, MCF2L2, MCM6, MCTP1, MCTP2, MDFI, MED10, MELTF, MEPCE, MESD, METRNL, MEX3A, MEX3B, MEX3C, MGAM2, MGAT4A, MICA, MICAL3, MILR1, MIPOL1, MIS18A, MKI67, MKNK2, MLLT11, MLPH, MLYCD, MMGT1, MMP13, MMP14, MMP15, MMP16, MMP7, MMRN2, MOB3B, MOCS3, MOK, MOSMO, MPDZ, MPV17L2, MPZL2, MRPL17, MRPL41, MRPL46, MRPL57, MRPS21, MRPS23, MRPS25, MSI2, MSMP, MSRB1, MSTN, MSX1, MT2A, MTAP, MTCL2, MTHFD2L, MTMR8, MUC19, MUC5B, MUCL1, MYO1E, MYO5C, NAA20, NAALADL2, NANOS1, NAP1L2, NAP1L5, NBPF1, NCOA7, NDFIP1, NDUFB2, NECAB1, NECTIN1, NECTIN2, NEDD4L, NEDD9, NEGR1, NES, NEXMIF, NFE2L3, NFIX, NGFR, NGRN, NHERF1, NHLRC1, NICN1, NIPAL3, NMD3, NNMT, NOA1, NOC2L, NOG, NOP58, NOTCH1, NPAS2, NPC2, NPTXR, NR1D1, NR2E3, NR2F1, NR2F2, NRAS, NRCAM, NRG2, NT5DC1, NTAQ1, NTN4, NTSR1, NUP188, NUP43, NXPH3, OAF, OAS1, OAS2, OGFR, OGFRL1, OLFM1, ONECUT2, OPN3, OR8A1, OSBP, OSBPL1A, P2RY1, P3H2, P3H3, P4HB, PA2G4, PACS1, PAGR1, PAIP2, PAK4, PALMD, PARD6B, PARP14, PCDHB4, PCID2, PCOLCE2, PCP4, PCSK1N, PCSK5, PDAP1, PDCD6IP, PDCL3, PDE4B, PDGFC, PDIA3, PDK4, PDZK1IP1, PELI1, PFDN1, PGM1, PGR, PHLDA1, PHLPP1, PI3, PIAS3, PIEZO1, PIK3C2G, PIK3R1, PIN4, PISD, PITX1, PKIB, PLAAT4, PLAUR, PLBD1, PLCG2, PLCXD3, PLEKHA6, PLEKHF2, PLK1, PLOD3, PMP2, PNMA1, PNPLA3, POLR2A, POLR2G, POLR2J, POLR2K, POLR3K, POM121C, POMP, PON3, POP7, POR, PPDPF, PPFIBP1, PPIB, PPP1CC, PPP1R12B, PPP1R14C, PPP1R15B, PPP1R18, PPP1R3C, PPP1R3D, PPP2CB, PRADC1, PREP, PREX1, PRIM1, PRKX, PRMT6, PRR11, PRR13, PRR36, PRRT1B, PRSS12, PRXL2A, PSD3, PSMA7, PSMB1, PSMC2, PSMD14, PSMD7, PSPN, PTGS2, PTPN14, PTPRE, PTRH2, PTS, PURB, PXMP4, PYGB, PYROXD2, QPCT, QRFPR, QSOX1, RAB11B, RAB21, RAB22A, RAB38, RAB39B, RAB3D, RAB3GAP1, RAB3GAP2, RAB6C, RAB8A, RABIF, RAC2, RACK1, RAD21, RAD50, RAD54L, RADIL, RAI1, RAMAC, RANGAP1, RAP2A, RAPGEF2, RAPGEF3, RAPH1, RARRES1, RASA1, RASL11B, RASSF6, RASSF9, RBBP8NL, RBM14, RBM8A, RBMX, RBPMS2, RCN1, RET, REXO2, RFLNB, RFX3, RGP1, RGS17, RGS3, RGS5, RGS6, RHOB, RHOBTB1, RHOBTB3, RHOJ, RHPN2, RIC3, RIPK4, RNASE7, RND1, RNF114, RNF128, RNF130, RNF144B, RNF145, RNF207, RNF208, RNF217, RNFT1, RORB, RPL22, RPL23, RPL24, RPL27, RPL27A, RPL29, RPL30, RPL31, RPL4, RPL5, RPLP2, RPP25, RPS11, RPS12, RPS21, RPS27, RPS27L, RPS29, RPS4X, RPS5, RPS6, RPS6KB1, RPS7, RPS8, RRAS, RRP1B, RSL24D1, RTL5, RTL8A, RTL8B, RTN4RL1, RUNX1, S100A1, S100A10, S100A2, S100A3, S100A9, S100B, S1PR3, SAA2, SAC3D1, SACK1B, SACK1G, SAMD1, SAMD11, SAMD15, SARM1, SATB1, SAYSD1, SCCPDH, SCD5, SCG2, SCGB1A1, SCN1B, SDHAF3, SDK1, SEC14L2, SEC31B, SEC61A1, SELE, SELENOW, SEM1, SEPHS2, SERPINA3, SERPINB5, SERPINE1, SERTAD4, SETBP1, SETD3, SF3B3, SF3B4, SF3B6, SFN, SFRP1, SGCB, SGMS1, SH3TC2, SH3YL1, SHB, SHISA3, SHPK, SIAH2, SIGLEC15, SKIC3, SLC18B1, SLC1A3, SLC24A3, SLC25A15, SLC25A4, SLC2A1, SLC2A10, SLC2A12, SLC2A4RG, SLC2A9, SLC35F2, SLC36A1, SLC38A12, SLC39A6, SLC47A1, SLC49A4, SLC6A14, SLC6A15, SLC7A11, SLC7A2, SLC9A2, SLC9B2, SLIT1, SLITRK6, SLPI, SMAD4, SMC3, SMG8, SMIM3, SNAPC3, SNRNP25, SNRPF, SNTB1, SOCS3, SORBS2, SOX15, SOX18, SOX2, SOX3, SOX4, SOX9, SP100, SPAG16, SPAG5, SPATA6, SPESP1, SPNS2, SPRN, SPRR1B, SPRY1, SPRY2, SPRY4, SQLE, SQSTM1, SRCAP, SRM, SRPX2, SS18L1, ST14, ST8SIA4, ST8SIA6, STARD10, STC1, STC2, STEAP2, STK17A, STK39, STXBP3, SUGCT, SVEP1, SYDE2, SYNPO2, SYT10, SYT7, TACO1, TACSTD2, TAF10, TAF1D, TAF3, TAF4, TAF9B, TANC2, TASOR2, TATDN2, TBC1D22A, TBC1D5, TBC1D8, TBC1D9, TBCD, TBX19, TBX2, TCHH, TCN1, TENT5C, TESMIN, TET2, TFAP2A, TFAP2C, TFF1, TFF3, THAP10, THAP11, THBD, THEM6, THSD4, TICAM1, TIGD3, TIMM10, TIMM13, TIMM8A, TIMP1, TIMP2, TIMP3, TINCR, TKT, TLN1, TLNRD1, TLR1, TLR3, TM4SF1, TMEM123, TMEM150C, TMEM170B, TMEM242, TMEM35B, TMEM45B, TMEM63A, TMEM63C, TMEM65, TMEM69, TMPRSS13, TMSB4X, TMTC3, TNFRSF10A, TNFRSF10D, TNFRSF11B, TNFRSF21, TNFSF13B, TNNI2, TNRC18, TOMM20, TOMM7, TOP1, TOR3A, TPM4, TPP1, TPRN, TRABD2A, TRIB2, TRIM28, TRIM37, TRIM38, TRIM66, TRIM9, TRIOBP, TRIP13, TRIR, TRMT61A, TRPV4, TSHZ3, TSLIG3B, TSPAN1, TSPAN13, TSPAN7, TSPYL4, TSPYL5, TTC17, TTC28, TTC33, TTC9, TTLL5, TUBA1B, TUSC3, TWIST2, TYW2, UAP1L1, UBALD2, UBASH3B, UBC, UBE2QL1, UBL3, UBLCP1, UBQLN1, UBR1, UBR5, UBTD1, UCP2, UGT1A3, UGT1A5, UGT1A6, ULBP3, UNC13D, UNC5C, UPK2, UQCR11, USP32, VAT1, VIL1, VMP1, VPS13B, VPS26B, VPS33A, VSIR, VSNL1, VWA7, VWDE, VXN, WASHC5, WASL, WBP11, WDFY1, WDR74, WFDC2, WWC3, WWP2, XDH, XRRA1, XYLT1, YJU2, YTHDF1, YWHAQ, YY1, ZBTB18, ZBTB20, ZBTB39, ZC3H12C, ZC3HAV1L, ZDHHC2, ZDHHC21, ZDHHC24, ZG16B, ZGLP1, ZIC1, ZIC5, ZMAT1, ZNF100, ZNF117, ZNF124, ZNF14, ZNF22, ZNF221, ZNF253, ZNF264, ZNF275, ZNF283, ZNF385D, ZNF395, ZNF441, ZNF444, ZNF485, ZNF492, ZNF564, ZNF572, ZNF585B, ZNF597, ZNF649, ZNF681, ZNF687, ZNF695, ZNF703, ZNF709, ZNF714, ZNF726, ZNF732, ZNF736, ZNF737, ZNF770, ZNF786, ZNF804B, ZNF808, ZNF813, ZNF827, ZNF93, ZNRF1, ZSCAN12, ZSCAN23
Column: Data_Sheet_2.xlsx-Supplementary_Table_1-Unnamed_7
Caption: used. Log2 fold change of differentially expressed genes associated in the gene regulatory network (**Supplementary Table 1**)  Click here for additional data file

Genes (74): ACTB, ACTR1A, ANAPC16, BAIAP2L1, BUB3, CALR, CCNB1, CCND1, CCND2, CDC20, CDCA5, CDKN1B, CFL1, COL4A1, COL4A2, EGFR, EPGN, ERBB3, ERCC6L, EREG, FADD, FGF2, FKBP4, GSTP1, H3C10, H3C11, H3C12, H3C13, H3C2, H3C3, H3C6, H3C7, H4C16, H4C6, HLA-A, HLA-B, HLA-C, HSP90B1, ITGB1, ITGB3, KRT83, LONRF2, NAA20, P4HB, PAK4, PDIA3, PIK3R1, PLCG2, PLK1, PPIB, PPP2CB, PSMA7, PSMB1, PSMC2, PSMD14, PSMD7, RAC2, RAD21, RAPH1, RCN1, S100A1, S100A10, S100A2, S100A3, S100B, SMC3, TICAM1, TLN1, TLR3, TMSB4X, TRIP13, UBC, UBQLN1, WASL
Column: Data_Sheet_2.xlsx-Supplementary_Table_3-Supplementary_Table_3-_Gene_prioritization_score_obtained_from_Cytoscape_GPEC_plugin
Caption: used. Log2 fold change of differentially expressed genes associated in the gene regulatory network (**Supplementary Table 1**)  Click here for additional data file

Genes (194): ACTB, ACTR1A, AKAP5, ANAPC16, ARHGDIG, ASF1B, ATP6V1A, ATP6V1C1, ATP6V1G1, BCAS2, BUB3, CALM1, CALR, CBX1, CCNB1, CCND1, CCND2, CDC20, CDC34, CDCA5, CDKN1B, CFL1, DCAF13, DDX18, DDX23, EEF1A2, EEF2, EGFR, EIF1, EIF2S3, EIF3F, EIF4A2, EIF4EBP1, EMC3, EMC7, EPGN, ERBB3, ERCC6L, EREG, FERMT1, FGF2, FKBP4, FTSJ3, GDI1, GNAI1, GNAI3, GNB2, GSPT2, GTPBP4, H1-5, H2AC11, H2AC12, H2AC13, H2AC16, H2AC17, H2AC20, H2AC4, H2AZ1, H2BC12, H2BC17, H2BC21, H2BC9, H3-3B, H3C10, H3C11, H3C12, H3C13, H3C2, H3C3, H3C6, H3C7, H4C16, H4C6, HEATR6, HLA-A, HLA-B, HLA-C, HNRNPUL2, HOXA5, HOXA7, HOXB7, HSP90B1, HSPB1, ITGB1, ITGB3, JAG1, KCNQ5, LAGE3, LONRF2, LSM3, MAML1, MAML2, MED10, MEPCE, MMGT1, MRPL17, MRPL41, MRPL46, MRPL57, MRPS21, MRPS23, MRPS25, NAA20, NGFR, NICN1, NOC2L, NOP58, NOTCH1, NUP43, P4HB, PA2G4, PAK4, PDIA3, PIK3R1, PLCG2, PLK1, POLR2A, POLR2G, POLR2J, POLR2K, POMP, PPIB, PPP2CB, PSMA7, PSMB1, PSMC2, PSMD14, PSMD7, RAB11B, RAB22A, RAB8A, RABIF, RAC2, RAD21, RAPH1, RBM8A, RCN1, RHOB, RPL22, RPL23, RPL24, RPL27, RPL27A, RPL29, RPL30, RPL31, RPL4, RPL5, RPLP2, RPS11, RPS12, RPS21, RPS27, RPS27L, RPS29, RPS4X, RPS5, RPS6, RPS6KB1, RPS7, RPS8, RRP1B, RSL24D1, S100A1, S100A10, S100A2, S100A3, S100B, SEC61A1, SF3B3, SF3B4, SF3B6, SKIC3, SMC3, SMG8, SNRPF, SRCAP, TAF10, TAF3, TAF4, TAF9B, TIMM10, TIMM13, TIMM8A, TLN1, TMSB4X, TRIP13, TRPV4, UBC, UBLCP1, UBQLN1, UBR1, UBR5, WDR74
Column: Data_Sheet_2.xlsx-Supplementary_Table_4-Supplementary_Table_4-_Network_node_centrality_parameters
Caption: used. Log2 fold change of differentially expressed genes associated in the gene regulatory network (**Supplementary Table 1**)  Click here for additional data file

Genes (76): ASF1B, CALR, CDC20, DCAF13, DDX18, EEF2, FTSJ3, GNAI3, GTPBP4, H2AC11, H2AC12, H2AC13, H2AC16, H2AC17, H2AC20, H2AC4, H2AZ1, H2BC12, H2BC21, H3-3B, H3C10, H3C11, H3C12, H3C13, H3C2, H3C6, H3C7, H4C16, HOXB7, HSP90B1, LSM3, MAML1, MMGT1, MRPL17, MRPL41, MRPL46, MRPL57, MRPS23, NOP58, PIK3R1, POLR2G, POLR2K, PSMB1, PSMD14, PSMD7, RAB8A, RPL22, RPL23, RPL24, RPL27, RPL27A, RPL29, RPL30, RPL31, RPL4, RPL5, RPLP2, RPS11, RPS12, RPS21, RPS27, RPS29, RPS4X, RPS5, RPS6, RPS7, RPS8, S100A1, S100B, SF3B3, SMC3, SNRPF, TAF4, TAF9B, TIMM8A, UBC
Column: Data_Sheet_2.xlsx-Supplementary_Table_5-Supplementary_Table_5-_Explored_motifs_weighting_parameters_and_motif_ranking_results_in_13_different_weighting_senarios
Caption: used. Log2 fold change of differentially expressed genes associated in the gene regulatory network (**Supplementary Table 1**)  Click here for additional data file

Genes (79): ASF1B, CCNB1, DCAF13, DDX18, EEF2, EGFR, EMC7, FTSJ3, GDI1, GNAI1, GTPBP4, H2AC11, H2AC13, H2AC16, H2AC17, H2AC20, H2BC12, H3-3B, H3C10, H3C11, H3C12, H3C13, H3C2, H3C3, H3C6, H3C7, H4C16, HOXA5, HSP90B1, MRPL17, MRPL46, MRPL57, MRPS23, MRPS25, NOP58, NOTCH1, P4HB, PDIA3, POLR2A, POLR2G, POLR2J, PSMB1, PSMC2, PSMD14, PSMD7, RAD21, RBM8A, RPL22, RPL23, RPL24, RPL27, RPL27A, RPL29, RPL30, RPL31, RPL4, RPL5, RPLP2, RPS11, RPS12, RPS21, RPS27, RPS27L, RPS29, RPS4X, RPS5, RPS6, RPS7, S100A1, S100A2, SEC61A1, SF3B3, SF3B4, SNRPF, TAF3, TAF4, TIMM10, UBQLN1, WDR74
Column: Data_Sheet_2.xlsx-Supplementary_Table_5-Unnamed_1
Caption: used. Log2 fold change of differentially expressed genes associated in the gene regulatory network (**Supplementary Table 1**)  Click here for additional data file

Genes (89): ASF1B, BCAS2, CBX1, CDCA5, DCAF13, DDX18, DDX23, EEF1A2, EEF2, EIF1, EIF2S3, EIF3F, EMC3, ERBB3, FTSJ3, GNB2, GSPT2, GTPBP4, H2AC11, H2AC13, H2AC16, H2AC17, H2BC12, H2BC17, H2BC9, H3C10, H3C11, H3C12, H3C2, H3C3, H3C6, H3C7, H4C16, H4C6, HLA-A, HOXA7, LONRF2, MAML2, MED10, MRPL17, MRPL46, MRPL57, MRPS21, MRPS23, MRPS25, NOC2L, NOP58, P4HB, PLK1, POLR2A, POLR2J, POMP, PSMA7, PSMB1, PSMC2, PSMD7, RAB11B, RCN1, RPL22, RPL23, RPL24, RPL27, RPL27A, RPL29, RPL30, RPL31, RPL4, RPL5, RPLP2, RPS11, RPS12, RPS21, RPS27, RPS27L, RPS29, RPS5, RPS6, RPS7, RRP1B, RSL24D1, S100A2, S100A3, SEC61A1, SF3B3, SF3B4, SF3B6, TAF10, TIMM13, WDR74
Column: Data_Sheet_2.xlsx-Supplementary_Table_5-Unnamed_2
Caption: used. Log2 fold change of differentially expressed genes associated in the gene regulatory network (**Supplementary Table 1**)  Click here for additional data file

Genes (15): CALR, CDC20, HOXB7, HSP90B1, MAML1, MRPL41, MRPS23, PIK3R1, RPS11, RPS29, RPS6, S100A1, S100B, SMC3, UBC
Column: Data_Sheet_2.xlsx-Supplementary_Table_5-Unnamed_26; Data_Sheet_2.xlsx-Supplementary_Table_5-Unnamed_34
Caption: used. Log2 fold change of differentially expressed genes associated in the gene regulatory network (**Supplementary Table 1**)  Click here for additional data file

Genes (16): CCNB1, EGFR, H3C13, H4C16, HOXA5, HSP90B1, MRPS25, NOTCH1, P4HB, PDIA3, RAD21, RPL27A, RPS29, RPS6, S100A1, S100A2
Column: Data_Sheet_2.xlsx-Supplementary_Table_5-Unnamed_27; Data_Sheet_2.xlsx-Supplementary_Table_5-Unnamed_35
Caption: used. Log2 fold change of differentially expressed genes associated in the gene regulatory network (**Supplementary Table 1**)  Click here for additional data file

Genes (19): CDCA5, ERBB3, GSPT2, H3C12, H3C6, H4C16, H4C6, HLA-A, HOXA7, MAML2, MRPS21, P4HB, PLK1, RCN1, RPL27A, RPL31, RPS29, S100A2, S100A3
Column: Data_Sheet_2.xlsx-Supplementary_Table_5-Unnamed_28; Data_Sheet_2.xlsx-Supplementary_Table_5-Unnamed_36
Caption: used. Log2 fold change of differentially expressed genes associated in the gene regulatory network (**Supplementary Table 1**)  Click here for additional data file

Paper: PMC7076123
